Paper: PMC9460941
Source: Rummagene, which extracts columns of genes from supplementary tables. Genes are given as human symbols even where the study used another organism, and not in the table's order.

Column: v1.xml-Table_1-Antibodies_used_for_immunofluorescent_staining
Genes (15): KRT14, HOPX, NGFR, AQP5, MUC5B, CXCR4, ITGB4, SFTPB, KRT5, MUC1, SOX9, ITGA6, SOX2, CAV1, PDPN
